Paper: PMC11565837
Source: Rummagene, which extracts columns of genes from supplementary tables. Genes are given as human symbols even where the study used another organism, and not in the table's order.

Column: NIHPP2024.04.13.589359V2-supplement-1.pdf-5-CD8b
Genes (10): CD69 LAMP1 CCR7 IL17A CD28 TNF CD4 IL2 PTPRC ITGAE
